Source: Rummagene, which extracts columns of genes from supplementary tables. Genes are given as human symbols even where the study used another organism, and not in the table's order.

Genes (1844): ATP7A, KANSL1, ACSF3, BFAR, OR6P1, AK1, UTP18, SMC1B, SEMA4B, SNF8, FHIT, KRTAP16-1, NCOA2, AATF, CST8, PHIP, FAM120B, EHD1, TXNRD2, RBCK1, RTP3, USP3, SLC38A2, ADGRE2, FAM133B, LRR1, RPS2, LY9, CHRNA1, PRCD, YPEL1, ISCU, NFKBID, TRRAP, RNF44, PALB2, ZNF384, CDK6, AGO4, JAK1, SMC1A, VPS37B, CST7, UNC79, MBNL1, ZDHHC6, CHURC1-FNTB, GYPC, RALB, FOXRED2, TRAPPC2, CLK1, INO80D, CUL4A, ZNF22, ZNF195, WDR36, TUT4, KRTAP25-1, TSKU, CLYBL, LRGUK, SELPLG, MRM2, PRKD2, SART1, ZBTB1, SLC25A35, CD79B, NR1D2, SEC61A1, GBP2, TADA2A, ATPSCKMT, UBXN10, RUFY3, SMIM24, NADK, ANG, TTC19, ZFP64, BAZ2A, FAM163B, HCFC1, ATF2, CDKN1A, XPO1, PTCH1, CCNG2, CHAMP1, PRDM15, LRRC26, DRG1, SLC22A11, HBB, TSG101, TEX10, INPP5A, MYBPC2, ANGEL1, SH2B3, SMG8, DDX60L, CENPK, PARP4, RNF149, TBL1X, SRSF10, UGT8, RUNX3, NCOA3, EPB41, COPS3, ETAA1, RPF2, ABL2, CBX3, ARID5B, RNPC3, TSNAX, KDM6B, ELF2, RPS6KA1, PLEKHM3, ZNF410, ASPSCR1, RASGRP2, GLOD4, RAD51C, NDUFS7, NDUFAF3, EXOSC4, EXOSC8, VASN, CSDE1, ZNF219, H2BC17, ERCC1, CDC25B, BUD23, CAPZB, PTPA, RBM26, TMEM268, TMEM245, SLC35F5, EIF3A, GABARAPL1, MTIF2, FBXO4, RTP5, VIPR2, RTTN, SCAMP5, NAT16, SPOPL, EPRS1, TSC22D1, ATP5MC1, DORIP1, VASP, RSAD1, SCAND1, ZNF629, MFNG, CUL5, CLPTM1, CEP350, ZNF316, TAB1, STAG1, BCKDK, ABCB4, NINJ2, SLC29A1, SMAD1, SIDT2, NIPAL2, TMEM97, YEATS2, TGS1, MAK16, FGFR1OP2, ATP2A3, CCNP, NKRF, BNIP3, WASF2, PTAR1, SMIM19, CORO2B, BRIP1, MRPS7, EVI2A, ATP11A, SPRED2, SRF, RPL14, NR1H2, CHUK, KLHL21, KRTAP13-3, ZNF41, ESYT2, NIF3L1, WAPL, RPL6, AGK, SCAF11, RAB22A, NKTR, SATB1, MRPL34, RPS6, MARS2, SLC25A33, MDC1, VPS11, CCNJ, GGA1, CIAPIN1, FBXO28, SNRNP70, RASA3, RNF213, LSM14B, NTMT1, COQ3, NEIL2, AZU1, GGA3, UPF3A, ROGDI, GPATCH1, SERBP1, SLC2A4, SRSF5, DENND6A, ATP13A2, LY86, DNA2, UBALD2, CALM1, FAM117B, CD19, BNIP3L, SPRED1, GABPB1, APOL2, LUC7L2, TRPM1, SLC39A13, IDNK, NFE2, IL1B, XKR4, TWF1, CASP7, SEC14L1, MDH1, SHPRH, AKAP1, ANXA11, KDM1B, ELP3, ZBTB40, RBL1, VEZF1, EIF4E2, RIMKLB, CTPS2, VNN1, IFIT2, METAP1D, CALHM6, TLE5, FAM240C, STAT1, DENND2D, XBP1, CST5, GRK6, H2BC5, GBP4, IL16, EEF2K, HSPH1, URI1, GINS4, MC1R, PTH1R, DRG2, TMEM235, SLC44A2, EGR3, NKX1-1, ATF7IP, JADE2, COPS5, RPL34, GOLGA3, MTF2, TSLIG3C, GAPDH, IGHMBP2, TMSB4X, GSK3A, RPS6KA4, MX2, ZNF614, ZBTB45, RHOH, WDR45B, COMT, MTDH, E2F3, TIAL1, NR4A1, SIPA1L1, KSR2, RHOG, BRWD3, PSMD10, RBM34, NEK6, CD248, SMC5, MTMR9, VPS51, RPS9, HSPA8, ABI1, LCN6, CYFIP2, ETF1, MXD3, NELFA, SPMIP4, TAF13, RPS7, NDUFAF5, PRPF38A, RASSF3, SLC60A2, KCTD5, ADAP1, THUMPD3, MPEG1, HPGD, NIBAN3, LEPROTL1, TRAF3IP2, SPIDR, PELI3, BLOC1S2, ENTPD5, CENPP, POGLUT1, ITSN2, RIOK2, MRPS18C, ZER1, DLL4, EDC4, SERPINE1, RBBP6, MZB1, COPS7B, AGTRAP, SLC22A16, NDUFC2, KRI1, LYRM7, PHYHD1, HAUS8, MED9, RAPGEF6, TBC1D15, SEPTIN7, ZNF787, DDX19B, TNFSF4, RCOR3, TBC1D5, WDR27, PUM3, FBXO5, P4HA1, TANK, CYP3A43, CTSC, BMP2K, TUBA4A, CHST12, LONP1, ZBTB10, DHRS9, SPAG16, ZMYM1, SNRPD1, NCAPG2, SECTM1, MEN1, SGO2, HASPIN, NCOR1, SNRNP35, TCP11L1, JMJD7, SEPTIN9, NIPSNAP3B, TFRC, ARHGAP45, HSPBAP1, USP36, TMEM86A, AFG1L, TEC, F2RL3, ADORA2A, ATF4, FKBPL, C18orf21, RBM8A, CDKN2AIP, UMPS, PCYT1A, TXNDC15, INTS5, TYROBP, POLR3A, PSMA1, MLKL, ZEB2, APOOL, LRSAM1, SASH3, GTSF1L, INTS9, PTAFR, PCMTD1, RPL27, GPR155, PGP, SNRNP27, TNRC18, COX20, PDHB, PMVK, COPB2, MIOX, SPPL2A, PALM2AKAP2, CD69, ZNF160, C12orf57, NDUFA13, AICDA, RPS6KC1, GSTO1, NEK4, SNRPC, SUB1, CD151, JOSD1, NGRN, GTF2I, MED28, MMS22L, NCOA7, AURKAIP1, RPS27L, BANK1, U2AF2, ASXL2, FARSB, PRKAG1, DRAM1, ZNF350, B4GALT7, JOSD2, DDHD2, HERPUD1, RBM33, PLBD2, PSMC2, ANAPC4, METTL5, KNL1, DCAKD, ISG20, RPRD2, HAPSTR1, VAMP4, FBXO41, HNRNPK, PFKM, IRF2, ZNF70, ZNF579, KCNAB2, HSD17B11, LIG4, BCR, ESR2, DZIP3, ARL5C, PGD, CLCN3, MYO19, TRA2A, CASC3, RPL37, DHFR, MRPL30, ATRIP, KLF10, MIDN, MYD88, RBBP5, SSH2, RAB7A, RCCD1, S1PR4, ERLIN2, AP3S2, CCDC32, CNTN2, RIMS3, XKR6, UBE2D2, PSAT1, PEX1, OXR1, SMDT1, HDHD5, CAB39L, NFATC3, ALKBH5, PARP12, TMEM70, PMAIP1, NOC3L, KAT6A, CLEC14A, PKN3, ZNF331, PTRH2, GSPT1, ZBED4, SLC20A1, SPAG6, NMNAT1, TCL1A, UBE3A, ZNF770, CFAP92, HPD, FIRRM, DCAF15, BRAF, MX1, RBM28, NAPEPLD, TGIF2-RAB5IF, ICMT, STX1A, JRKL, ZC3H6, TMPRSS3, NECAP1, CCNT2, GTF3C2, DNAJB2, NMD3, TAPBP, EFHC1, PTGDR, RNMT, ZC3HC1, PPM1G, OGDH, LCK, ATG12, ATF7, MRPL58, LOC102723996, MTRF1, CLTC, ANAPC5, SLIRP, TRAPPC6A, NPLOC4, PDRG1, USE1, MRPL16, MBP, SPAG5, EXOSC10, INTS6, IFT80, ADAT1, ATXN2, PPP1R15A, ATR, ST8SIA6, RAG1, ADAT2, FNTA, LATS1, ZKSCAN5, YAE1, SGSH, BANP, TGFBR2, ARHGAP6, SELENOT, TOR1A, SLC27A3, UFC1, LPAR5, SLC7A11, HDGF, RELCH, DMAP1, BZW2, TAF11, RFX3, WDR31, TNFRSF14, MRPS14, ZNF608, CHCHD1, COQ10B, HSPD1, THAP7, GTF3C5, TFAP4, H4C9, SLC25A26, RPS29, PDGFB, C11orf24, IRF1, S1PR2, TOR1AIP1, SENP6, LSM14A, COG4, ZMAT2, ANKRD13C, RRP15, TTLL12, POLE, EMID1, TIMM13, FAM20B, PTMA, FBXL4, ZC3H8, TCF4, KCNK3, XPO6, LYPLA1, ZNF367, TAF5, TPRA1, SPG21, TRIP4, ZNF175, PLS1, PXDN, ARID1B, KLHDC7A, TGM4, RSL24D1, OXA1L, CCDC25, TXNRD1, CCAR2, CXXC1, ITGB3BP, CD2AP, TMEM243, CEP250, ERG, ZNF391, MICU2, C15orf62, PFN1, KDM4C, TMEM242, MTMR6, TAFA5, CRTC1, MCM4, MLST8, CUL1, ZNF837, TBC1D14, FEM1C, MYL6B, FAM135A, P2RX7, CBFA2T3, CCNC, PRELID3A, C1QTNF8, HEXA, ACAD11, SMAD7, TNFRSF19, ZNF263, CDT1, DENND4B, FASTKD2, BIN2, MBTPS2, LFNG, SIL1, CSNK1G2, LPIN2, ZNF566, GORASP2, EGLN1, HSPB1, METTL18, SMYD5, SREK1, FPGS, MFSD12, TTLL9, TRIM38, MPHOSPH6, EEA1, OSTC, ERH, TAC1, SMIM15, SCD, CCSER2, TMIE, HBEGF, CEMIP2, GADD45GIP1, LIMD1, LMBR1, SUPT3H, HNRNPUL1, EPB41L3, POLDIP3, OIP5, BLOC1S6, GET4, VIPAS39, RFC3, KIF5B, REV3L, DHX37, TET3, MCU, NKD1, TAF4, NOL11, ZNF346, GGNBP2, NDUFA7, SDR39U1, CES5A, RORC, NFATC4, BCAS2, CITED2, DDX17, SLC25A36, RAB37, TTC14, VPS13B, FUS, ACADVL, PCYT2, CLCN7, HEMK2, DNTTIP2, H4C8, TMEM140, PHYH, IDI1, EME1, CLPX, MLH1, TP53BP2, RAB17, MYH9, STAG2, MRPL20, ARRDC4, RICTOR, CBX4, ARK2N, SMIM7, SUMO2, ABCF1, H1-5, MAU2, GRB2, NCF4, TNFRSF1B, ZNF764, NIPSNAP3A, SF3B3, SLC1A5, ZBTB2, ZNF670, REM2, DDX46, SLC35B4, MSGN1, METTL15, ASXL1, WDR6, ARHGAP35, HSP90AA1, CPNE7, ARPC4, RAB5IF, ZNF345, CXXC5, TMCC1, PTPDC1, MED1, RAB3GAP1, LAMC1, GPR19, DDX20, IMP3, GRN, ATP5PB, SLC10A3, KCNH8, CSRNP1, CEACAM21, KLF6, RMND5B, ULK3, ATG2A, FEM1B, SNRPA1, DYNC2I2, DTWD1, GLCE, TSR2, HIBADH, NSFL1C, KIAA1191, EIF5, ZNF397, SMIM12, AGL, ZNF850, STK38, GCA, IMPA1, SYNE3, APBB1IP, RSRC2, CPSF6, MKRN3, ZBTB18, HSH2D, PXT1, EIF2S2, C11orf58, MAP2K3, DNAL1, SACS, DMXL1, ZNF84, IFRD1, NKAIN4, PKHD1L1, METTL16, PPM1A, SUPT7L, HMGN4, SLC25A13, DTX3L, CCNL1, MRPL12, INTS14, ZBED11, VPS52, ERP29, JADE1, MNAT1, COASY, MAPK1, NPM1, COPS4, MT2A, REST, SLC75A1, BTBD3, SMARCA4, C6orf89, TRAF4, ZKSCAN2, RHOBTB3, ZCCHC8, DGUOK, RAN, HSP90AB1, DECR1, DDX55, BTBD19, COL5A1, ACTMAP, ACY3, ANGEL2, PRKAG2, PRKCZ, ANKRD30B, HDAC9, NANS, AKAP13, RAD54L2, RYBP, CFLAR, TROAP, TENT4A, AKAP10, CDKAL1, PER1, UBE3B, ABHD2, ILF3, SSR1, CDKN1B, ARRDC2, IL21R, HSF2BP, SMARCD2, SKIL, FLT3LG, SERTAD2, DTX1, TAF8, MRPL28, TMEM18, MPLKIP, OR6J1, MCUB, AFF3, KNSTRN, CD320, USP54, PCF11, MRPS34, FDXR, CNOT1, NOTCH3, NR4A3, LSM5, SLC1A3, WDR73, GSS, PLAGL2, RFC5, MED18, MRPL3, MAF, RBM5, USP40, RXYLT1, SLU7, ASB1, UBE2B, ZNF317, TEX264, EIF4A3, HIF1A, JRK, RCN2, PRRC2C, HNRNPAB, ZFP36L1, CD79A, PARP15, CDCA4, ICAM1, DFFA, POLA2, ARHGDIB, PARP10, CUZD1, TRPM2, NME1-NME2, IL17C, NCOR2, SORBS2, ZNF408, AP3B1, FXYD2, TARS2, HMOX2, JMJD4, XRCC5, BCLAF1, LAPTM5, RPS15, HPS4, ARID1A, HSBP1, LTV1, FNDC3A, H4C3, BZW1, SLC39A7, PPCDC, GARS1, FES, BMS1, UBE2V2, ZNF337, GSN, JUP, CAPZA1, KANK1, ALLC, CMIP, A2M, GPATCH3, AOX1, TOMM20, TRABD, HIVEP2, ZWILCH, KLF2, SLC2A5, PXK, WDR72, EPC1, MDM2, SOX4, MGAT1, EEF2, USP47, CTPS1, ZBTB44, DDX60, YIPF4, TM9SF4, SPATA13, PPP2R5C, POLR3B, ANP32E, SRP72, FANCG, TARBP1, GMPPA, SLURP1, GOLGA4, SKA3, MRPL44, DIAPH1, TNPO2, MRTFA, SCP2, ATP8A1, ITGA4, KBTBD2, DCP1A, SUV39H1, SETDB2, UBA52, TIMELESS, ADNP, H6PD, LCORL, ERLIN1, ETFA, GFPT1, ZCCHC4, OR5H2, ATXN2L, SUN1, RPL26, GSG1, UBR3, PPP3CA, DDX6, TTC33, P4HB, TRIM2, KLHL20, LRRC14B, KDM2B, CASP8, XYLT2, TUBA8, SLC39A8, ZNF106, PSIP1, UHRF2, HEXIM1, NDUFAF1, RGS3, SRRT, SRRM1, TBC1D19, SAXO1, SETD7, SH2D4B, MGME1, HNRNPH1, GNA15, ATF1, MIGA2, PPTC7, CHEK1, RGS16, MYO1C, ADO, ZNF878, MICAL3, DDI2, USP9X, BAZ2B, RBPJ, SAV1, NDUFB9, ZCCHC3, MYL12A, MRPL51, IST1, ASH2L, CFAP70, C5orf24, OSGEPL1, IPPK, GPX1, RPL36AL, NDC1, FGF19, TRAPPC6B, PICALM, CYTH1, PANK3, AHCTF1, PNPLA8, GPBP1, ZC3H15, MRPL47, ELAC2, SYP, DIO3, RHBDD3, SLC16A11, GPR176, AEBP1, MTHFD1, POLI, LDLRAD4, ZC3H12D, CACYBP, EIF1AD, KATNB1, SPG11, SLC25A10, CXCR4, C2orf42, TMPO, BRCA2, EIF4H, GBA1, CSK, MCAM, NCR2, CCDC171, SPDL1, DNTT, TBCA, NDUFA11, CLDN12, OARD1, ETV6, MYBL2, IPO9, ZCCHC24, N4BP2, MND1, TNRC6A, NUP35, FUBP1, KEAP1, C14orf132, DDX54, GFI1, CPT1A, MARVELD1, TREX1, MBTPS1, H1-2, ZNF507, NDUFS2, MEF2C, PTPRCAP, NEIL1, MCM5, PPP1R16B, RBM4B, HNRNPA1, ZNF823, RNF6, POP7, GTF2H1, NUCKS1, TFG, GADL1, CLSTN2, IPO8, SCFD2, RCSD1, PPT1, USP18, NUP107, HUWE1, NPTN, IGLL1, FAM76A, MYO18A, METTL22, CD68, TAOK3, DAPK3, UNKL, TCF3, APOLD1, CRB1, CARHSP1, YPEL5, FBXW11, TFB1M, PAX5, KAT7, CYBC1, EIF3G, MIF4GD, JUND, TATDN3, C1QTNF6, NAA60, GNPTG, HPF1, PDGFRA, AKNAD1, PUF60, HNRNPA0, KRT80, EPM2A, CEP76, TRDMT1, PIMREG, UQCC4, SAAL1, ARHGEF2, RASSF5, TIA1, DOT1L, ZNF248, HSF4, ABLIM2, RNF187, TDRD3, XXYLT1, SERPINF1, POLR2E, ZNF766, CLMB, ARHGEF1, GFOD1, FOXK2, ADAM17, RPS19, CD1C, NXN, SMYD3, MATR3, MCM2, ATG101, CDCA7, RTKN, TMEM41B, STMN1, PACSIN2, MRPS15, SMARCA2, TACC1, PSMB2, KCNN1, RAPGEF1, TMEM106A, PDE4B, TTF1, PTPN4, NSUN4, ARHGEF18, RNF121, ZNF707, MARCHF6, MYCBP2, RPL7L1, MTMR1, WWP2, LRCH3, PLD6, HELZ2, PPP1CC, DARS1, MCEE, SH3BP2, SMG7, RPL23, ALG3, GEMIN7, SIRT5, FERMT3, NPY, GSTO2, MASTL, PKM, NDUFB2, BLK, HIRA, TRIM22, RAG2, ERGIC1, LY6G5C, LDAH, MEF2D, BAX, NCAPG, IRAG2, SMARCAL1, BHLHE40, MRPL1, SLC2A11, LRIG1, TAF6, TNFRSF13B, HELLS, NSUN3, NSMAF, NOA1, ZNF689, RHOF, RPL7A, PPM1D, SRSF12, KHDRBS1, CSNK1G3, ACSS1, GPN1, COPG1, GLS, DAXX, RFESD, MAP3K3, CPAMD8, TAF2, SUGT1, MYL6, DNAJC2, CTSZ, NEK7, PHB1, HSPA4, ZGLP1, DCAF6, C14orf93, IFNLR1, POU2F2, GPX4, TAF7, CHMP6, PURA, PIK3AP1, PRR13, INTS12, MRPL15, HCST, NDUFB3, DCAF10, MFSD8, MOB1A, ARFGEF1, HSPA9, GIMAP8, KAZALD1, ABR, NBN, LPXN, CCND3, AAR2, ZNF618, DDX50, PRPF6, HMCES, PEX12, LAS1L, LRRC15, LTO1, GIGYF2, BBS1, PTPN22, LAMP1, FIP1L1, PLEC, SLC25A24, ZNF414, EGFL7, RUVBL1, TGOLN2, MICOS10, TTC4, OSBPL1A, ASB15, TAF12, PTPRE, PRKAB1, RAB33A, RAP1GDS1, ZFC3H1, TEFM, STXBP3, E2F2, RC3H2, NUDT8, VOPP1, UBE2L5, TZMP1, DUSP1, PDE4A, REPIN1, PRDX4, CD72, THEMIS2, IQGAP2, DIPK1A, ZNF254, TRAP1, WDR81, GRHL3, VGF, KDM1A, PCM1, MRPL52, CNP, UQCC6, SLC71A1, IRF2BPL, CHMP1A, TOP3B, HIGD1B, PLEKHA6, ZFAT, VPREB1, SH3TC1, GAL3ST2, LRRC3C, TMA16, FZR1, ATOSA, TPM4, VPS54, CD84, ATP6V1H, ZMYM3, LYL1, REXO4, RTL10, MAD1L1, EZH2, SLC25A4, SF3B4, RPL10A, BCL3, CYC1, TXNIP, COA6, CHSY1, NEU4, AGBL3, OR5B17, SNX12, FCHO1, SPPL2B, COLGALT1, HECTD2, SCAMP2, ZNF136, UBIAD1, ENPP7, UBXN4, DPYSL2, GTF3C3, CLN6, HMGN3, ZNF420, BRF1, MRPS18B, PTGES3, SLFN12L, CCDC62, RPF1, ZNF398, EXO5, IFT46, MPP7, VDAC3, AP1M1, KPNA5, PLAC8, RAB1B, ARL1, CREM, HES1, NUCLEOLIN, METTL8, ETFRF1, FCRLB, OSBPL11, SLX9, ZFAND5, SUPT5H, ABCC10, MAGOHB, C2orf69, H3C1, GP5, SLC43A2, RB1, DLST, PDCD4, MRPL39, TSEN15, EEF1A1, DDX47, DNPH1, HMGA1, SRP19, CBY3, TBCCD1, ADA2, RIPK1, SUFU, IL1R1, RAD50, SLX4IP, N4BP3, POU2F1, TSLIG3B, SYVN1, LOC102724428, HYLS1, TRIB1, COQ8A, TAF1B, HM13, BEST3, ALG1, OBI1, PDZD11, KLF13, CRYZ, DGKA, ZNF615, KLHL8, FRA10AC1, KIAA0586, PSMF1, WBP1L, GTF3C6, ZNF148, UPF1, SDE2, PHF5A, SMIM30, ELOVL6, ARHGEF7, SMARCAD1, VPS33A, MYEF2, NRTN, C6, SCML2, PPID, PSMA6, RALA, ZNF276, MIS18BP1, CUL3, CYREN, SUGP2, WRAP53, PAN2, ARPP21, HMHB1, LCN8, RNF7, FRYL, CPSF2, ZSCAN31, DDX1, ANKRD40, TGFBRAP1, FSIP1, TSHR, NSL1, FRMPD4, SLC30A6, GNG14, VWCE, DCAF8, SLFN13, TXNL1, HCLS1, TM6SF1, FMNL1, FNDC11, MAEA, SRSF3, HOMER1, NFYC, DERL2, H4C2, GRK2, DCTN2, ZNF518A, DNAJA3, GLT8D1, PDLIM1, ZNF827, UBALD1, OR2B6, TIMM10B, ECHS1, MDM4, NEU3, DNAJC7, ZNF217, CDC40, GDI2, SENP7, GHRL, RNF103, LIME1, KCNN3, POU2AF1, LNPK, EPHB2, HRH3, RUFY1, SP3, KBTBD4, TBL1XR1, SSBP2, PPP1R18, TEF, POLD2, ZDHHC4, PWWP2B, TACO1, SLC16A7, YJU2, LEF1, LILRB4, MBD3, GOLGA1, NRBF2, PSMB8, FGGY, SCML4, HEY2, RRP1B, PIGQ, RSF1, CD109, UBA3, RNF4, PPP4R3B, KPNA4, BID, TENT5C, PHF12, H2BC4, TOX2, ARHGAP28, E2F1, PPARGC1B, AGA, GABPB2, IL18RAP, COQ5, MKLN1, DCLRE1A, PDE12, PPA2, SLC41A3, MAP3K7CL, MLXIP, POLE3, TSPAN9, HERC1, ASCL2, MTCP1, RPL27A, ACTR3, KCNJ12, NMI, ANKRD10, NOP14, LRRC56, CCT8, CMTM3, KCNQ5, NOAZFP, ZNRF1, FGF6, EIF4G1, CIZ1, DDX39B, MRPL48, PCIF1, CEP152, COMMD2, COL9A2, MRPL40, CACNA2D3, SLC38A12, BMF, ATG4D, SMNDC1, TIMM8B, POGZ, OR7A5, TTC17, CHM, ZNF573, SYNRG, EEFSEC, ERO1B, STAP1, AGPS, PARP9, TGIF1, PPP2R1A, DUSP10, IKZF5, NCOA4, MRTFB, EBP, H4C11, BIN1, SF3B5, CLK3, PTCRA, LIMD2, DCAF11, AKR1A1, PHF19, IRF4, MPO, SBNO2, DHPS, TMEM185B, TDRD10, NDRG1, RPE, ZNF559, RCC1, MT1X, ATF3, MAP7D1, SCAMP4, TNFSF13B, FUT7, PIN4, DNAJC5B, TAB3, STX4, TAB2, RUNX2, SH3PXD2A, NAA35, PLPBP, CCDC127, HENMT1, THAP1, IFI16, SLC20A2, SUCLG1, GPATCH2, RASGRP3, IBA57, TTC32, PRPF40B, LNPEP, CGGBP1, SORBS3, ODAD1, ZFP91, WDFY4, TCF12, MSRB1, GLRX, HMOX1, GRWD1, RPRML, DUSP6, ARHGAP25, RPS12, DPY19L4, SAR1B, METTL17, UNK, DCUN1D5, SRRD, ACP2, QPRT, RGS5, AK4, RNF169, H1-3, PRXL2A, NALF1, CAMKMT, FBXO31, HKDC1, HDGFL3, RACGAP1, LIN7C, PPP1R3B, SUN2
Column: mmc1.xlsx-MondoA-IP-WT-BR1_blf_pks_w1_5kb-Nearest_Ensembl

Genes (1845): SAAL1, MFSD8, NUP35, SMC5, ITGA4, RBCK1, LDLRAD4, PMAIP1, MCU, RPRD2, SUV39H1, MRPS15, LCK, REPIN1, LRRC3C, POLI, CYC1, UBE3A, MIF4GD, CLN6, POP7, SMAD1, MRPL48, USP47, GPX1, TIMELESS, TAF7, HM13, RGS5, COPB2, LY6G5C, SLC29A1, CSK, ARHGEF2, PCMTD1, TMEM18, ZNRF1, BRAF, LPAR5, RHOF, INTS14, NR4A1, TSC22D1, THAP1, PNPLA8, NOL11, NALF1, RHOG, ZNF248, ZNF22, WDR45B, CCDC127, STAG1, MRPL39, SUCLG1, MARCHF6, KDM4C, NPM1, TSG101, KAZALD1, ZNF175, MCM5, MATR3, DNA2, CDT1, COX20, KAT7, TMEM140, UBE2D2, TCF4, HNRNPA1, GTF3C6, MRPL51, ADAT2, ZNF331, CHEK1, EPM2A, PCIF1, ATP6V1H, UNC79, TROAP, SCFD2, PTMA, ARID1A, BMP2K, PUM3, H2BC5, RAPGEF6, ILF3, ABHD2, SLC44A2, NFE2, NDUFAF1, RIMKLB, INTS9, NAA60, VNN1, TACO1, AICDA, MTF2, UPF3A, ZDHHC4, DNAJB2, ARK2N, LOC728743, VASN, GPBP1, JOSD1, CACNA2D3, ZFP36L1, KIAA0586, PTH1R, DTWD1, YIPF4, NPLOC4, SMYD5, ADAM17, COMT, DIAPH1, HMGN4, CD19, TMEM185B, CENPP, DNAJC7, SLU7, WDR31, PPP2R1A, RYBP, ZNF770, CYTH1, TRAF4, MRPL1, METTL16, IPPK, CEP250, TMPO, SRSF5, FUT7, AGO4, PLS1, RPL36AL, RMND5B, GLS, C5orf24, ZFP91, PPT1, LEPROTL1, BANK1, CITED2, EEF1A1, POLD2, SSH2, GAPDH, EZH2, TAPBP, NUCKS1, IRF2, LPXN, SPDL1, LPIN2, SLC38A12, AEBP1, PPP3CA, GGA3, HEXIM1, RBPJ, MAU2, MKRN3, RAB17, PUF60, RNF7, PRDX4, UBE3B, LCORL, ARHGEF7, H4C11, PSMA6, CFAP70, SF3B3, H2BC17, HMGN3, RNF169, NDUFB2, RNF149, GSPT1, CMTM3, NXN, COL5A1, OR6P1, PPM1G, RNF4, H4C3, PALM2AKAP2, RPS6KC1, PHYH, WDR36, ESR2, SMDT1, DDX17, DAXX, GFPT1, ZNF787, MLKL, NUCLEOLIN, PARP9, ANGEL2, AGTRAP, FNDC11, TRRAP, PPID, ELOVL6, XPO1, IBA57, DCAF15, APOOL, PSMB8, POLR2A, FUS, MRPL44, RBL1, CASP8, YAE1, MGAT1, LRGUK, ASXL2, SUN1, HNRNPA0, ZFAND5, WDFY4, PTPN22, PURA, KCNN3, TBC1D15, NDC1, DDX20, MED18, RNPC3, SNRNP70, SPOPL, TBCCD1, ATPSCKMT, ARHGEF18, BUD23, ITGB3BP, SNX12, SUPT3H, EIF1AD, NAPEPLD, SOX4, PIN4, HPD, TSPAN9, ZNF566, MYL12A, GSG1, FZR1, ABL2, AKAP10, AKAP1, HSP90AB1, CYBC1, ATG4D, SUGP2, FSIP1, REV3L, FDXR, HSBP1, PHF12, YPEL5, TARBP1, RPS6KA4, TMIE, XBP1, TNFRSF13B, ARRDC2, XPO6, ARHGAP28, C2orf69, STX4, BTBD3, JAK1, NCOA4, MYO18A, UBXN10, IFRD1, DENND2D, KRTAP25-1, ZNF420, HAUS8, DDX39B, GLCE, ZNF106, MAP3K7CL, MYD88, CD69, NRTN, ZNF337, DCAF8, ATF2, PRCD, ZNF507, PRPF38A, IRAG2, NMNAT1, TMEM86A, KCNN1, SLFN13, EXO5, COPS7B, WDR6, XYLT2, RPL34, GTF2H1, HSPA9, USP36, PHF5A, CALM1, TBL1X, URI1, PDE12, DDX46, TSEN15, LAS1L, RTTN, ACTMAP, XKR4, SREK1, HSF4, WDR72, TOX2, LRIG1, NEIL1, ZSCAN31, RAB37, DDX1, ARRDC4, FBXO5, HNRNPUL1, KLHL8, GSTO1, INTS6, MIOX, UBALD2, TNFRSF14, TMCC1, SCAMP4, AATF, NOA1, CD68, ZNF367, CAPZA1, SNRNP35, DCP1A, P4HB, EXOSC4, VPS13B, MDM2, RPL10A, MYEF2, SMC1B, BCL3, SLC22A11, VPS37B, NGRN, SLC35B4, MARVELD1, UHRF2, ZBTB2, AGA, GBP2, IQGAP2, SH2D4B, TGIF1, ARHGAP6, PCF11, TIMM8B, ZNF629, RAB1B, SLC35F5, E2F1, SLC39A8, COQ3, DCLRE1A, ARHGAP35, NSL1, PTAFR, TSLIG3C, EPHB2, MC1R, PHF19, MCEE, LRR1, ZBED4, PGD, RIOK2, AP3B1, TGFBRAP1, ZC3H6, CHURC1-FNTB, VPS11, BCR, TMEM97, SMC1A, UPF1, SCD, CDCA7, ANKRD13C, TRAPPC6B, CCNL1, LNPK, FBXO4, LCN6, IL17C, SCAND1, HMCES, SLC20A2, MRPL40, DORIP1, RALA, A2M, IDNK, IDI1, RBM28, GSS, HBEGF, RPL26, FMNL1, RRP1B, NANS, QPRT, SMNDC1, CDC25B, PRKD2, KLF2, PDRG1, ASB15, ANAPC5, SYNRG, NKX1-1, DDHD2, CXXC5, SORBS2, POLR2E, MRPS18B, FUBP1, SLC2A5, MBD3, PDHB, ULK3, TFRC, HDGFL3, FXYD2, SEMA4B, RHOH, MYCBP2, CSNK1G3, SUPT5H, SMAD7, EPB41, CD151, SPATA13, SMARCA2, ZCCHC3, IPO8, SSR1, VEZF1, SDE2, TAOK3, NDUFA13, FEM1B, ZNF276, CTPS2, SERPINF1, RPS6KA1, AAR2, DIPK1A, MRTFB, PPM1A, DMXL1, UBE2V2, UMPS, EXOSC8, RNMT, CHSY1, CLK1, SNRPC, KBTBD2, PDE4A, RUVBL1, MTMR1, ANG, JRKL, XRCC5, SLC1A3, CUZD1, PDE4B, OXA1L, NCR2, ADGRE2, TCF12, SPRED1, TAF5, KATNB1, ESYT2, SUN2, TPRA1, TRAF3IP2, KRT80, CYP3A43, UQCC6, NECAP1, HEMK2, MCM2, PPP1R16B, SLC60A2, NEU4, ANKRD30B, TMEM41B, MOB1A, SLX9, NMI, ACSS1, CHRNA1, HSD17B11, GPR19, TTC19, EIF2S2, HELZ2, IL18RAP, COPG1, NDUFB9, ZNF618, RRP15, RPF1, CD84, RASSF5, YEATS2, ADNP, LONP1, SLC25A35, PTPN4, THEMIS2, NTMT1, ARL1, VGF, LAMP1, TSKU, MSRB1, DDX60, ZKSCAN5, NDUFB3, ASCL2, COG4, RASSF3, SACS, MAPK1, TACC1, DNAJC2, CHST12, SRSF3, RB1, ANKRD40, PRR13, CLPTM1, FNTA, SRRM1, SPAG6, C6, MYBPC2, NEIL2, ST8SIA6, NBN, ZMYM1, TTC32, EBP, TMEM243, UBR3, XKR6, CST7, SLIRP, KCNJ12, MRM2, EVI2A, DDX55, KLHL20, RTL10, HNRNPAB, DCAF6, RAD54L2, CD79B, ZNF317, SELPLG, VPS52, PFKM, NINJ2, ATP8A1, GP5, GTF3C3, IL21R, BBS1, RCSD1, NDUFC2, FRA10AC1, CEACAM21, FAM135A, RBM4B, C11orf24, DNAJC5B, FGGY, JUND, UBALD1, LMBR1, SETD7, NKD1, IST1, PPP2R5C, RPL27A, CD2AP, TPM4, FCRLB, MRPL12, AHCTF1, TEC, CDCA4, TSLIG3B, KAT6A, TM9SF4, TUBA8, GINS4, LRRC56, KRTAP13-3, KRI1, ERH, BCLAF1, TREX1, SORBS3, PPP1R18, S1PR4, IMPA1, PACSIN2, MIS18BP1, RFC5, BID, HPS4, ABR, SLC25A26, NME1-NME2, ZNF689, KPNA5, AOX1, PCYT1A, ZC3H12D, GAL3ST2, NDRG1, MDM4, SUB1, TRIP4, GNA15, DCAF11, EME1, BZW2, H4C2, ARFGEF1, C11orf58, KIF5B, HASPIN, HIBADH, KBTBD4, RPF2, C1QTNF8, FOXRED2, DHPS, PER1, DUSP10, FEM1C, PTPRCAP, TENT4A, SDR39U1, MCAM, FANCG, DFFA, SCP2, RUNX3, MDH1, RUFY1, SART1, OSBPL11, ZNF579, SRSF10, SNF8, SLC25A36, TTLL12, TOP3B, TTC17, POLDIP3, ATF7IP, COMMD2, COPS5, MAK16, SEC61A1, AKNAD1, CAB39L, TEX10, PRPF6, MEF2C, ATF1, MARS2, BLOC1S2, SAXO1, FAM76A, EEF2K, PPP1R3B, TRIM2, NR4A3, INO80D, POU2F2, KLF6, E2F3, MRPS34, TAF11, DPY19L4, SERTAD2, CLTC, CHCHD1, ECHS1, AKAP13, METTL15, TUT4, ANP32E, MIGA2, ALLC, OARD1, PTPRE, MZB1, S1PR2, DRG2, AFF3, RPS29, RBM33, NUP107, SIRT5, PFN1, MICOS10, HSF2BP, KRTAP16-1, RPRML, E2F2, KDM2B, C14orf93, PDGFB, UTP18, NR1D2, PEX1, SRP72, TARS2, EEF2, DARS1, PLAGL2, DLL4, ERG, ZMYM3, POLE, IFNLR1, IKZF5, LAPTM5, PTRH2, TIMM13, NSMAF, TGS1, GORASP2, OR2B6, PCM1, TXNDC15, CAMKMT, ALG1, XXYLT1, SMG7, NUDT8, UBA3, STK38, MKLN1, RORC, TEFM, RTKN, NIPSNAP3B, DDX60L, TTC33, METTL5, ZNF70, RBM26, TFB1M, RAD51C, FBXW11, DENND4B, ZC3H15, H1-5, PKN3, LY9, SNRPD1, ZNF136, REST, NOAZFP, ADAT1, CLDN12, POGLUT1, LAMC1, PALB2, USP40, NCOA3, RPS2, UBE2B, ADAP1, SRRT, IRF1, DCAKD, FAM163B, PPCDC, PXDN, MNAT1, GRB2, ATXN2L, FAM117B, HIGD1B, YJU2, RFESD, TMA16, ZNF316, PTPA, TNPO2, FKBPL, PIK3AP1, EIF4H, ARL5C, ARHGAP25, H4C9, TTC4, CNP, CLMB, FIRRM, PTGDR, HNRNPK, HCLS1, PARP10, ZFAT, JMJD4, SLC2A11, LDAH, APBB1IP, HSPA8, H1-2, EHD1, ANXA11, ARPC4, CD79A, HIVEP2, SGO2, AFG1L, CIZ1, DRAM1, MEN1, TBC1D14, RSF1, ZCCHC8, ETFRF1, ZNF414, EEFSEC, DGKA, MASTL, ZNF195, PWWP2B, ZCCHC24, FBXO28, ASB1, PPA2, GRN, NIF3L1, SCNM1, TYROBP, SMIM24, OSTC, H3C1, DDX50, MMS22L, ARPP21, ZNF823, NKTR, ABLIM2, RIPK1, KIAA1191, ZGLP1, CHAMP1, CCND3, KCNQ5, SRRD, ADA2, RCOR3, LNPEP, SYNE3, PDZD11, SLC16A11, CNOT1, NCOR2, ITSN2, ZKSCAN2, DDX54, METTL18, CUL3, CRB1, GOLGA4, CUL5, SPPL2B, ZNF350, ERO1B, GGA1, UQCC4, ZNF217, BRIP1, TAB2, HES1, TAF6, BAZ2B, GIGYF2, CASP7, ACY3, WAPL, TTC14, OR5H2, MDC1, DTX3L, PARP15, VOPP1, CACYBP, RPS12, SSBP2, HNRNPH1, C2orf42, SNRPA1, ALG3, METTL17, SLURP1, FNDC3A, RAB5IF, LIMD1, SH2B3, SLC38A2, TBC1D19, EIF5, POLR3B, CCNP, RPS6, ZBED11, FERMT3, CCDC25, ZNF219, OXR1, AGL, IL1B, ABCF1, SUGT1, MBTPS1, SECTM1, RPL7A, ATP5MC1, RBM34, ICMT, ASH2L, UNK, RELCH, BLK, ELP3, METTL8, COL9A2, TET3, TSNAX, ZNF345, RPS19, USP9X, TANK, N4BP3, LEF1, HKDC1, METTL22, PANK3, SGSH, UBE2L5, NCOR1, USP18, TSR2, PRKCZ, CEP350, RNF44, SLX4IP, RCN2, GGNBP2, MX2, MPEG1, MRPL15, CEP152, SMG8, C1QTNF6, C18orf21, LIG4, TAC1, KANK1, POLA2, ZNF41, TCF3, MTRF1, FIP1L1, ZBTB44, TXNIP, BMS1, ATP7A, DNTTIP2, GHRL, RICTOR, RPS15, RTP3, CES5A, NEK4, DNTT, COASY, NKAIN4, TENT5C, ACSF3, PKHD1L1, HSPBAP1, CCNJ, MCM4, NCOA7, CLEC14A, CPT1A, TAF13, FLT3LG, ZBTB40, HCST, RSRC2, RCC1, SIL1, LIN7C, IL16, ATRIP, FBXO31, TRPM1, MYH9, PLEKHA6, TGFBR2, SCAF11, CBFA2T3, DUSP6, VPS54, FBXO41, ZNF707, EMID1, BZW1, ARID1B, ERLIN1, MT2A, DCTN2, RAB33A, SLC1A5, TCL1A, CMIP, NIPSNAP3A, C14orf132, LCN8, ZC3H8, GLRX, CSNK1G2, MYO19, RHOBTB3, NIPAL2, BAZ2A, ATG12, N4BP2, HCFC1, MLXIP, TRA2A, GPATCH2, EEA1, PELI3, DCAF10, HBB, MYL6, MND1, SHPRH, FBXL4, IFIT2, CDK6, GSK3A, SCAMP2, DLST, PICALM, HYLS1, ATOSA, RPS9, GPR155, SLC2A4, BNIP3L, AURKAIP1, DDX47, STAT1, RACGAP1, TIAL1, ABI1, IRF4, DHX37, IPO9, TNRC6A, LSM14B, KLF13, KHDRBS1, NCAPG2, TRPM2, MCUB, RXYLT1, NDUFAF3, TIA1, UNKL, GFOD1, HELLS, NKRF, REM2, GLT8D1, SERPINE1, JADE2, NOP14, SAV1, AZU1, TGIF2-RAB5IF, ACTR3, DGUOK, SRSF12, SLC25A33, MTMR6, CBY3, BRCA2, GPATCH3, GFI1, CENPK, GBA1, HIRA, AP1M1, MAP3K3, BEST3, CXXC1, CCT8, PLEC, ENPP7, RC3H2, ANAPC4, PLBD2, HEXA, CD1C, PTCRA, CCNC, ZNF384, ETFA, SKIL, TATDN3, RNF103, DHFR, ZC3HC1, ZNF160, ELF2, SH3PXD2A, RNF213, MRPL58, KDM1B, DAPK3, PHYHD1, CPAMD8, HAPSTR1, ETF1, PPP1R15A, CSRNP1, ZNF827, PTPDC1, SMARCA4, BLOC1S6, NOC3L, DYNC2I2, NDUFAF5, MED9, ZNF766, SLC25A4, CST8, MRPL34, SLC30A6, ZNF518A, SLC39A7, OR5B17, TXNRD2, AKR1A1, GOLGA3, SLC25A10, UGT8, CXCR4, CPSF6, BIN2, SMIM19, TMEM245, SLC27A3, DHRS9, ZBTB18, MBTPS2, ZNF254, CPSF2, GET4, PMVK, MAD1L1, POLR3A, SMIM15, RASGRP3, SPPL2A, HEY2, RPS7, PLPBP, BRWD3, ETV6, CHUK, FASTKD2, SRP19, PSMB2, BCAS2, VIPR2, TMPRSS3, C12orf57, LFNG, SF3B5, SF3B4, CD72, PDGFRA, CARHSP1, LY86, SEPTIN9, CCDC171, GEMIN7, SLC71A1, PCYT2, HDGF, NDUFS2, CCSER2, SUFU, PIGQ, INTS12, PSIP1, USP3, MICU2, NAA35, RBM5, PRELID3A, FOXK2, LILRB4, ABCC10, RUFY3, DPYSL2, TRIB1, RUNX2, TNRC18, CRTC1, AGK, P4HA1, EIF4A3, TMEM242, HUWE1, SMIM7, C6orf89, EPC1, ZNF410, ATF3, ICAM1, CUL1, COLGALT1, ARHGDIB, MTCP1, RNF6, ZNF148, CBX4, ATG2A, METAP1D, HSPH1, GABARAPL1, CHM, ACP2, CFLAR, NFYC, EGLN1, ZNF391, RPL6, PRPF40B, AK1, ATR, TMEM106A, RAD50, ROGDI, OSBPL1A, ZNF84, TOR1AIP1, ZNF878, BMF, MTDH, AGBL3, IRF2BPL, SCML2, NAT16, HERPUD1, GADD45GIP1, LATS1, CDKAL1, PPTC7, GABPB1, KLHDC7A, SH3BP2, NSUN3, CHMP6, ERLIN2, RPL7L1, TNFSF4, FAM120B, DZIP3, BFAR, TAF4, CIAPIN1, HMOX1, HSPA4, ZER1, KLF10, RAP1GDS1, RNF187, TADA2A, WBP1L, NADK, CCDC62, ARHGAP45, MEF2D, HSPB1, PLAC8, FHIT, JRK, ZNF837, ZNF614, TFG, SIPA1L1, VASP, OBI1, SLFN12L, UBXN4, MLH1, TRAP1, FAM133B, KANSL1, RNF121, PHB1, HERC1, RCCD1, NCAPG, SKA3, PSMF1, MRPL3, MGME1, MRPS7, DIO3, HSP90AA1, CCNT2, ATP2A3, ACAD11, SMARCAD1, CASC3, IGHMBP2, MBP, GRK6, SUMO2, EIF4G1, TXNL1, TMSB4X, EIF4E2, TIMM10B, LYRM7, EXOSC10, ATF7, NDUFA7, CD248, TAB1, SMARCD2, ZNF615, TAF12, GNPTG, DDX6, ZBTB45, IL1R1, TLE5, SIDT2, SAR1B, ASPSCR1, TRABD, C15orf62, MX1, ISG20, PAX5, DECR1, TCP11L1, STXBP3, ATF4, CSDE1, CLSTN2, RPL14, PDLIM1, ACADVL, MTMR9, MRPL52, DCUN1D5, SMIM41, SYVN1, SETDB2, PAN2, MMP24-AS1-EDEM2, ZWILCH, PXK, TP53BP2, SPRED2, ARID5B, WDR81, SCML4, FARSB, BAX, COPS4, EPB41L3, CD109, TMEM268, RAG2, TMEM70, SCAMP5, GTF3C2, ZFC3H1, IFT80, FGF19, MPP7, TTLL9, HMOX2, DTX1, PIMREG, SRF, CCNG2, GIMAP8, ENTPD5, TFAP4, SUPT7L, NSFL1C, IFI16, DNPH1, ERCC1, USE1, FGF6, CORO2B, ALKBH5, NMD3, VWCE, POLE3, ZBTB1, FES, RBBP5, MAP2K3, CALHM6, YPEL1, THUMPD3, CST5, SMIM12, EIF3G, ETAA1, RSL24D1, GPX4, KCTD5, ZNF670, BANP, NEU3, CLPX, CLCN7, STX1A, SERBP1, CEMIP2, PTCH1, SLC20A1, TRAPPC6A, PARP12, ZNF764, BCKDK, LRRC15, KEAP1, MFSD12, SLC22A16, RPL27, SLC7A11, PSAT1, MXD3, H6PD, WWP2, LYPLA1, ZCCHC4, PRDM15, TTF1, HDAC9, PRKAG2, STAP1, HECTD2, PGP, GBP4, FCHO1, COQ8A, RPL37, KCNH8, ZNF397, KDM1A, DDX19B, SENP7, MRPL28, LOC102723996, SYP, SMARCAL1, SBNO2, MRPL16, LSM5, LRCH3, EGFL7, ATP5PB, U2AF2, POU2AF1, BNIP3, VDAC3, ISCU, RASA3, SLC16A7, UBIAD1, KLHL21, IMP3, GYPC, TGM4, PEX12, PSMC2, VIPAS39, APOL2, VPS51, ZNF850, NR1H2, GPN1, F2RL3, ELAC2, RAPGEF1, TAF8, FRMPD4, PLD6, ARHGEF1, PKM, HDHD5, GNG14, GABPB2, CYREN, SMIM30, RBBP6, MYO1C, WRAP53, LTO1, CFAP92, TOMM20, NSUN4, MRPL20, MRTFA, PTAR1, RPL23, PRKAG1, RSAD1, MPHOSPH6, MAP7D1, BHLHE40, DRG1, WDR73, LYL1, MIDN, CCAR2, JMJD7, CGGBP1, RAB3GAP1, SPAG16, ERGIC1, SASH3, OR6J1, SPIDR, GSTO2, PSMA1, RGS16, NEK7, FGFR1OP2, MTHFD1, TDRD10, FAM20B, LUC7L2, GMPPA, CDKN1B, PRRC2C, CDKN1A, ANKRD10, PSMD10, EDC4, CRYZ, THAP7, KNSTRN, KPNA4, STMN1, MLST8, MTIF2, TNFRSF1B, HPGD, TAFA5, LSM14A, NFKBID, SATB1, RPE, COQ5, VPREB1, LIME1, GOLGA1, KSR2, CNTN2, INTS5, MT1X, ZNF559, COQ10B, P2RX7, OIP5, GTF3C5, EPRS1, LRSAM1, RASGRP2, PRXL2A, TAF1B, DNAJA3, AK4, LRRC26, PARP4, GTSF1L, SLC25A13, HRH3, SH3TC1, SELENOT, TRAPPC2, JOSD2, VPS33A, PPP4R3B, ERP29, PTGES3, TUBA4A, KCNAB2, GRWD1, STAG2, H1-3, HMGA1, NFATC4, TWF1, ZNF346, TRDMT1, CBX3, IGLL1, FPGS, MICAL3, COPS3, ZNF608, NCF4, ATG101, SMYD3, TDRD3, PPP1CC, CLCN3, REXO4, ODAD1, KNL1, TRIM38, ADORA2A, ZNF573, TEX264, IFT46, GADL1, ADO, TMEM235, NCOA2, NEK6, SPG11, GDI2, RBM8A, TBC1D5, WASF2, MAEA, MED1, MAGOHB, BTBD19, RIMS3, CDKN2AIP, AGPS, PPARGC1B, MFNG, NIBAN3, CLK3, HIF1A, HENMT1, MAF, MYBL2, SENP6, SPAG5, ATP11A, POGZ, WDR27, OSGEPL1, OGDH, ATP13A2, RFX3, RHBDD3, TSHR, DERL2, UBA52, GSN, DUSP1, MSGN1, NPY, ZBTB10, SEC14L1, CLYBL, SPG21, TNFRSF19, MBNL1, POU2F1, FRYL, CDC40, GPR176, GTF2I, HSH2D, GPATCH1, MPO, SLC75A1, TOR1A, TBL1XR1, JUP, RAB7A, DNAL1, GRHL3, LRRC14B, NRBF2, CTPS1, DOT1L, PHIP, PPM1D, H4C8, EFHC1, CD320, OR7A5, GCA, NDUFS7, PRKAB1, SLC39A13, RAG1, RAN, LTV1, SLC43A2, CEP76, ZNF398, KCNK3, TZMP1, HSPD1, SLC25A24, PDCD4, CAPZB, GLOD4, SEPTIN7, TAF2, USP54, BRF1, ZNF408, CUL4A, LIMD2, ZDHHC6, TAB3, RAB22A, SNRNP27, ANGEL1, ZEB2, SPMIP4, RPS27L, DENND6A, CHMP1A, NFATC3, ATXN2, TGOLN2, MRPL47, RALB, HMHB1, MPLKIP, BIN1, CTSZ, TM6SF1, MRPL30, TEF, SLC41A3, SLC10A3, ABCB4, INPP5A, CPNE7, JADE1, TRIM22, RGS3, VAMP4, NDUFA11, ZFP64, AP3S2, DDI2, HOMER1, SP3, ZMAT2, HPF1, CCDC32, PXT1, B4GALT7, NELFA, MRPS14, GRK2, APOLD1, DMAP1, EIF3A, COA6, MRPS18C, TBCA, TNFSF13B, EGR3, CTSC, UFC1, ASXL1, TXNRD1, CREM, KDM6B, NOTCH3, RFC3, MYL6B, NPTN, ZNF263, RTP5, MED28, CYFIP2, PLEKHM3
Column: mmc1.xlsx-MondoA-IP-WT-BR1_blf_pks_w1_5kb-Gene_Name

Paper: PMC11017790 (part 1 of 3)
